Paper: PMC4407954
Gene lists read by software from the paper's tables and supplementary files (Rummagene). Names were converted to human gene symbols, whatever the organism studied; row order is not kept.

Column: eji0045-1270.nxml--Epitope
Caption: AntibodiesCD3CD4IFN-γIL-17IL-10IL-22TNF
Genes (5): CD4, IL10, IL17A, IL22, TNF
